Paper: PMC7878838 (part 4 of 8)
Gene lists read by software from the paper's tables and supplementary files (Rummagene). Names were converted to human gene symbols, whatever the organism studied; row order is not kept.

Column: mmc7.xlsx-Tab_a-darkturquoise
Caption: are enriched in DEGs for MONs versus ORGs at one or more time points (**Table S6**)  Table S6. WGCNA Analysis in MON and ORG Samples at TD2, TD11, and TD31
Genes (139): ACTMAP, ADIPOR2, ADRM1, AKAP1, ALDH2, ANKLE2, APOBEC3B, ARF3, ARF6, ARL2, ATP2A2, BCKDK, BLOC1S1, BMP6, BRI3BP, C12orf43, CASKIN2, CCDC107, CCDC124, CD276, CEL, CHRNA5, COPS6, CSNK2A1, CTXN1, DDX47, DDX54, DENR, DGKZ, DHX37, DROSHA, ECI1, EIF4EBP3, ENTREP3, ERAL1, FAHD1, FAM151A, FGD6, FLAD1, FUT5, GAPDH, GNG5, GPR75, GPS2, HLA-DPA1, HNF1A, IL4I1, INTS1, KANK2, KHSRP, KMT5A, KXD1, LARP4, LIMK1, LLPH, LSM12, LYPLA2, M6PR, MAGOHB, MAP2K2, MAP7D1, MCRIP1, MCRS1, MDC1, MEA1, MED21, MLEC, MMAB, MPDU1, MPV17L2, MRPS11, MXD3, NAB2, NAXE, NDUFA11, NFKBIB, NHSL1, NOP16, NOP2, NUP62, PA2G4, PEX14, PGP, PLBD2, POLD2, POLR2E, POLR2I, POP7, PRELID1, PROSER1, PRPF4, PSMB2, PSMD3, PSTPIP2, PTGDR2, PTMS, PXN, PYM1, RANGRF, REP15, RFT1, RHNO1, RNF44, RNPS1, RPAP1, SELENON, SENP3, SHISA9, SLC38A1, SLC8B1, SLCO3A1, SLFN13, SMIM3, SNAPC2, SNX15, SORBS3, SPRED2, SRM, STAU1, STRAP, THAP4, TIMM50, TLCD3A, TMEM161A, TMEM201, TMEM50A, TOMM40, TPGS2, TRIAP1, TRIR, TTLL12, TUBA1C, UBALD1, URM1, WNK1, YBX1, ZDHHC12, ZNF560, ZNF672

Column: mmc7.xlsx-Tab_a-green
Caption: are enriched in DEGs for MONs versus ORGs at one or more time points (**Table S6**)  Table S6. WGCNA Analysis in MON and ORG Samples at TD2, TD11, and TD31
Genes (845): ABCB8, ABCC11, ABCC6, ABI3BP, ABITRAM, ACADVL, ACOX2, ADAMTS13, ADAP2, ADCY4, ADGB, ADGRD1, ADGRG2, ADGRG3, ADPRS, AEBP1, AEBP2, AGA, AGBL2, AGPAT2, AGR3, AGTRAP, AHI1, AK7, AK8, AKAP14, AKAP3, AKNA, AKR7A2, ALMS1, ALOX12, AMDHD2, AMPD3, ANGPTL5, ANGPTL7, ANKDD1B, ANKHD1, ANKMY1, ANKRD42, ANKRD54, AP5Z1, APOBEC3F, APOBEC3G, APOBEC4, AQP3, ARHGAP30, ARHGAP39, ARHGAP4, ARHGEF11, ARHGEF12, ARHGEF16, ARHGEF37, ARIH1, ARMC10, ARMC2, ARMC3, ARNT, ASAH2, ASPSCR1, ATAD3B, ATP11C, ATP5IF1, ATP6V0D1, B4GALT3, B9D1, BAAT, BABAM2, BAIAP3, BBS12, BBS2, BBS4, BBS5, BCAM, BECN1, BEST4, BHMT, BIK, BMP3, BRD3OS, BTBD9, BTG4, BUD23, C11orf16, C16orf46, C19orf25, C1orf87, C20orf96, C22orf15, C2CD2L, C2orf81, C5AR1, C6orf118, C6orf52, C7orf57, C8orf34, CA10, CA2, CA4, CABCOCO1, CACUL1, CANT1, CAPS2, CAPSL, CATIP, CATSPERD, CBLN3, CC2D2A, CCDC110, CCDC121, CCDC13, CCDC146, CCDC157, CCDC170, CCDC181, CCDC190, CCDC24, CCDC30, CCDC40, CCDC60, CCDC61, CCDC69, CCDC78, CCDC8, CCDC81, CCDC89, CCNA1, CCNO, CCR10, CD164L2, CD4, CDC20B, CDHR3, CDHR4, CDIPT, CDS1, CEMP1, CENPS-CORT, CEP120, CEP126, CEP164, CEP19, CEP41, CETN2, CFAP100, CFAP107, CFAP119, CFAP126, CFAP141, CFAP144, CFAP157, CFAP161, CFAP184, CFAP20, CFAP206, CFAP210, CFAP251, CFAP263, CFAP276, CFAP298, CFAP299, CFAP418, CFAP43, CFAP44, CFAP45, CFAP46, CFAP47, CFAP52, CFAP53, CFAP54, CFAP57, CFAP61, CFAP65, CFAP69, CFAP70, CFAP74, CFAP90, CFAP91, CFAP95, CFAP96, CHFR, CHIC2, CHID1, CHLSN, CHMP4B, CHRM4, CHST5, CIAO1, CIBAR2, CIMAP1B, CIMAP3, CIMIP1, CIMIP2B, CIMIP5, CIMIP6, CIPC, CLBA1, CLU, CLUL1, CLXN, CMBL, CNGA4, CNNM2, CNST, CNTD1, COASY, COBL, COG8, COL8A2, COL9A1, COMMD5, COMT, COQ4, COQ5, COX8A, CPT2, CR1L, CREBL2, CRIP1, CRIP2, CRY1, CSNK1D, CTNS, CWC25, CXXC4, CYB561, CYB5D1, CYB5R2, CYSRT1, DALRD3, DAW1, DCDC1, DCDC2B, DDX19A, DEF8, DENND5B, DENND6B, DEPDC4, DGAT2, DHH, DHRS4, DLEC1, DMAP1, DNAAF1, DNAAF11, DNAAF19, DNAAF3, DNAAF6, DNAAF8, DNAH1, DNAH11, DNAH12, DNAH2, DNAH5, DNAH6, DNAH7, DNAH9, DNAI1, DNAI2, DNAI3, DNAI4, DNAI7, DNAJB13, DNAJC22, DNAJC5, DNALI1, DPCD, DPP6, DPY19L1, DRC1, DRC10, DRC12, DRC3, DRC7, DRC8, DRG2, DTHD1, DTNA, DUSP19, DYDC2, DYNC2I1, DYNLRB2, DYNLT2B, DYNLT5, ECM2, EFCAB12, EFCAB6, EFHB, EFHC2, EIF4G3, ELN, ELOB, EMC2, EML1, ENKUR, ENTPD2, ENTPD3, EPN3, ERCC4, ERICH6, ETFRF1, EXOC3, EXTL1, F10, FAABTP, FABP6, FAM151B, FAM187A, FAM216B, FAM234A, FAM3A, FAM47E, FAM81B, FANK1, FASTKD3, FAXDC2, FBF1, FBXL22, FBXO31, FBXO36, FBXO9, FBXW9, FCGR1A, FERRY3, FHAD1, FHOD3, FJX1, FKBP2, FLACC1, FOLR1, FOXD4L5, FOXJ1, FOXN4, FRMD3, FRMPD2, FUZ, FYRD1, GABRD, GALNS, GALR2, GAS2L2, GDPGP1, GET1, GFM2, GGT5, GID4, GJB7, GLB1L, GOLPH3L, GON4L, GON7, GORASP1, GPAA1, GPBAR1, GPR137B, GPR146, GPR160, GPR83, GRHL3, GRIN1, GRIN3B, GSTA3, GSTM4, GTF2F1, GTF2H1, H1-2, H2AC6, H2AC8, H2BC11, H2BC12, H3C10, H3C6, H4C16, H4C8, HAGH, HARS1, HCRTR2, HDHD3, HEXIM1, HGS, HIPK1, HIPK4, HMX1, HOATZ, HPN, HSPBP1, HTR1D, HTR2A, HYDIN, ICAM2, ICAM3, IFI35, IFITM2, IFT122, IFT22, IFT27, IFT38, IFT43, IFT46, IFT52, IFT54, IFT56, IFT74, IFT88, IK, IL12A, IL5RA, INTS5, IP6K1, IQCC, IQCE, IQCH, IQUB, IRAG2, IRAK4, ITPKC, JAGN1, JHY, JMJD4, KATNIP, KAZALD1, KCND2, KCNE1, KCNH3, KCP, KCTD11, KIF19, KIF26B, KIF6, KIF9, KLF2, KLHL22, KREMEN1, KRT81, LCA5, LCA5L, LKAAEAR1, LMAN2, LMLN, LMNTD1, LMX1B, LRBA, LRGUK, LRIF1, LRP11, LRRC10B, LRRC18, LRRC23, LRRC26, LRRC36, LRRC46, LRRC70, LRRC71, LRRC73, LRRC9, LRRIQ1, LRWD1, LXN, LZTFL1, M1AP, MAEL, MAFA, MAGED2, MAK, MAN2B2, MAOB, MAP1LC3C, MAP3K19, MAP3K6, MAP3K8, MAP4K2, MAPK15, MAPK8IP3, MATCAP2, MB, MDH1B, MED29, MEOX1, METTL27, MGST3, MINDY4, MINK1, MIPEP, MLF1, MLYCD, MNS1, MORN1, MORN2, MORN3, MORN5, MPG, MRPS22, MS4A4E, MTX1, MUSK, MYCBPAP, MYL5, MYOZ1, MYRFL, NAGS, NAPA, NAPEPLD, NCDN, NDUFA9, NDUFAF3, NEK10, NEK5, NFX1, NHLRC4, NIT1, NKX6-1, NLRC3, NLRC5, NME5, NME6, NOXRED1, NPHP1, NPIPB15, NPR2, NR1H3, NRN1L, NSUN7, NTNG1, NYNRIN, ODAD1, OGDH, OGFOD2, ORAI1, ORM2, OSCP1, OTUB2, OXA1L, PACRG, PAPLN, PARP9, PARS2, PATL2, PCGF1, PCSK4, PDPK1, PEX16, PFDN6, PGAM2, PGAP6, PGGHG, PHAF1, PHKG2, PHLDB3, PHYH, PIGO, PIGP, PIGV, PIGX, PIH1D2, PIM2, PITPNM1, PKD1L2, PKNOX2, PLEKHA6, PLTP, POLDIP2, POLR2C, POLR2K, POMGNT2, POU2AF1, PPCS, PPIL6, PPOX, PPP1R37, PPP1R3D, PPP1R3G, PPP4R3B, PPP6R1, PRADC1, PRCP, PRMT9, PRODH, PRR29, PRRX2, PRSS54, PSD4, PSENEN, PTGR2, PTPRC, PTRH1, PYGM, PYGO1, PYROXD2, RAB36, RAB3IP, RABL2A, RABL2B, RABL3, RAD51B, RAPGEF1, RASGRF2, RBKS, RBM47, RBM48, RCN3, RECQL5, RESP18, RFX2, RGL2, RGS14, RGS22, RIBC1, RIBC2, RILPL2, RNASEK, RNF115, RNF123, RNF216, RNF32, ROPN1L, RPE65, RPGR, RPGRIP1L, RPP38, RPS6KB2, RSPH1, RSPH3, RSPH4A, RSPH9, RTKN, RUFY1, RUNDC1, RYR1, S100A1, SAMD11, SAMD15, SAMHD1, SAP18, SASH1, SAXO1, SAXO2, SAXO4, SAXO6, SCAMP3, SCARA5, SCIMP, SCNM1, SDSL, SEC23B, SEC23IP, SERPINI2, SERTM1, SESN1, SF3B2, SGPP2, SH3RF3, SHISA5, SHISA8, SHROOM2, SIAE, SKIC2, SLC13A4, SLC15A4, SLC17A8, SLC25A11, SLC25A14, SLC26A3, SLC27A2, SLC2A10, SLC2A13, SLC38A11, SLC41A1, SLC44A1, SLC4A1AP, SLC60A2, SLC7A8, SNAP47, SND1, SNUPN, SOD3, SPACA9, SPACDR, SPAG1, SPAG16, SPAG17, SPAG6, SPAG8, SPATA17, SPATA18, SPATA2, SPATA4, SPATA6, SPATA7, SPATS1, SPCS1, SPEF1, SPEF2, SPMIP6, SPTLC3, STAT6, STBD1, STEEP1, STK33, STK36, STK39, STOML3, STOX1, STPG1, STPG3, STUB1, STYXL1, SULT1A2, SULT1C4, SUN1, SUPT7L, SURF1, SUSD2, SYCP2L, SYNGAP1, SYS1, SYTL1, SYTL3, TADA2B, TAFA4, TARS2, TAS1R1, TASP1, TBC1D9, TCEANC2, TCF25, TCN2, TCTN1, TCTN2, TEDC1, TEKT1, TEKT2, TEKT3, TEKT4, TENT4B, TEX9, TGM3, THTPA, TKFC, TLDC2, TM4SF19, TM9SF1, TMED4, TMEM116, TMEM117, TMEM134, TMEM138, TMEM143, TMEM14B, TMEM150A, TMEM17, TMEM184C, TMEM200A, TMEM200C, TMEM231, TMEM232, TMEM234, TMEM248, TMEM254, TMEM37, TMEM67, TMEM70, TMUB2, TNFSF10, TNNI3, TNS2, TOGARAM1, TOGARAM2, TOM1L1, TOX4, TP53I13, TP73, TPPP3, TRAPPC10, TRIM17, TRMT2A, TRPM3, TSC1, TSC22D4, TSEN34, TSGA10, TSHR, TSNAXIP1, TSPYL1, TSR3, TTC16, TTC29, TTC34, TTC38, TTC8, TTLL10, TTLL9, TUBGCP5, TUSC2, TWF1, TXLNB, TYMP, UBAP1, UBXN10, UBXN11, UCKL1, ULK4, UMODL1, UROC1, USP43, USP51, USP8, UVSSA, VMAC, VPS18, VPS39, VPS53, VRK3, VSIG8, VWA3A, VWA3B, VWA5B1, WASL, WDFY4, WDR19, WDR38, WDR49, WDR54, WDR73, WDR93, WFDC3, WFS1, WRNIP1, XK, ZC2HC1C, ZDHHC1, ZDHHC23, ZDHHC24, ZFAND4, ZMYND10, ZNF132, ZNF165, ZNF19, ZNF229, ZNF236, ZNF396, ZNF474, ZNF487, ZNF497, ZNF557, ZNF584, ZSWIM2

Column: mmc7.xlsx-Tab_a-greenyellow
Caption: are enriched in DEGs for MONs versus ORGs at one or more time points (**Table S6**)  Table S6. WGCNA Analysis in MON and ORG Samples at TD2, TD11, and TD31
Genes (552): AAK1, AARS1, ABCC3, ABCG4, ABHD12, ABHD3, ABLIM3, ACAD11, ACHE, ADAMTSL4, ADCK2, ADCY9, ADIPOR1, AKR1C3, ALDH1L1, ALDH3B1, ALDOA, ALPK1, AMPD2, ANAPC5, ANGPTL4, ANKRD34A, ANXA7, AP3D1, APOL4, APPL1, AQP9, ARF1, ARF4, ARHGAP23, ARL1, ARL4D, ARPC3, ASCC2, ASPHD1, ASPN, ATG101, ATG4A, ATP6V0B, ATP6V0D2, ATP6V0E1, ATP6V1B2, ATP6V1F, AVPI1, B3GAT3, B3GNT7, BACE2, BCL3, BEST1, BHLHE40, BHLHE41, BHMT2, BLVRA, BLVRB, BORCS6, BSCL2, BSPRY, BST2, C18orf32, C1orf122, C4orf36, C9orf78, CALCOCO2, CAMTA2, CBR1, CBX6, CCDC9, CCDC9B, CD55, CD63, CD68, CD81, CDC26, CDKL2, CEACAM19, CEBPB, CEBPD, CEP104, CFB, CGREF1, CHAC1, CHCHD10, CHD5, CHPT1, CIB1, CIDEC, CINP, CKLF, CLDN4, CLIC5, CLIP4, CLPTM1, CLTB, CNPY2, COG3, COG6, COL16A1, COL20A1, COPE, COPZ2, COX14, COX6B2, COX7A2L, COX7B, CPNE5, CPT1A, CPXM2, CREB3, CRTAP, CRYAB, CSF1R, CSTB, CTSD, CTSH, CYB561D2, CYGB, CYP27A1, CYP8B1, CYSTM1, DAD1, DAPL1, DCAF10, DCAKD, DCDC2, DCUN1D3, DDIT3, DDR2, DDX24, DDX49, DDX60L, DENND4A, DEPP1, DERL1, DHDDS, DIPK2A, DIRAS2, DMGDH, DNAJA3, DNAJC3, DNASE2, DOCK9, DPH6, DSC1, DTNBP1, EDEM2, EEF1AKMT3, EEF2K, EFCAB14, EIF2AK1, ELF4, EPB41L4B, EPOR, ERAP2, ERN1, ERP29, F2RL1, F3, FADS3, FAM110C, FAM91A1, FBLN5, FBXL8, FBXO7, FIBCD1, FITM2, FKBP9, FOXD2, FOXS1, FTH1, FTL, FUCA1, FUT1, GAB2, GABRE, GALNT10, GATAD1, GBF1, GDF9, GNPTAB, GNS, GOLGA3, GOSR2, GP6, GPATCH11, GRAMD1A, GRK1, GSTO1, H2BC15, HCST, HERPUD1, HGD, HLA-B, HLA-F, HM13, HMGCS2, HMOX1, HMOX2, HSDL2, HSF4, HSPA9, ICAM5, IFI30, IFI44L, IFIT2, IGFBP6, IGSF9B, INAFM1, INPP5K, INSYN2A, IRAK2, IRF3, IRS2, ISCU, ISM2, ISOC2, ITGA3, ITGAX, JADE2, JAKMIP1, JTB, JUNB, KCNK1, KCNK15, KDELR3, KDM1B, KDSR, KHDC4, KIAA0040, KLF4, KLHDC7B, KRT17, LACTB2, LAGE3, LAMB3, LAMP3, LAPTM4A, LARP6, LBX2, LCNL1, LETM2, LETMD1, LGALS3, LGALS3BP, LGI3, LHX6, LIN37, LIN7B, LIPC, LMF2, LNX2, LONP1, LONP2, LRRC52, LRRN4CL, LSM10, LTAP1, LTBP3, LURAP1L, LY75, MAGEH1, MAGIX, MAN1A1, MAN1C1, MAP1LC3B, MARVELD2, MCFD2, MCRIP2, MEF2D, METRNL, MFAP4, MFSD12, MGARP, MGP, MIA2, MICAL2, MICOS13, MID2, MIOX, MKRN2, MKX, MMAA, MMP2, MMP21, MPC1, MPZL3, MR1, MRPL17, MRPL49, MRPS35, MSH4, MT-ND1, MT1E, MTARC2, MUC5B, MVB12A, MXI1, MXRA7, MYORG, NAA11, NAAA, NANOS1, NAPG, NBEAL1, NCK2, NCOA7, NEU1, NF2, NFIC, NFIX, NINJ1, NOAZFP, NOL3, NPC2, NPL, NPPA, NR1D2, NR3C1, NUCB2, NUFIP2, NUPR1, OPA3, ORAI2, OST4, OTUD1, P3H4, PABIR1, PADI2, PALMD, PANX2, PAQR5, PARN, PCP4, PDE12, PDK4, PDXDC1, PDXK, PDZD7, PDZD8, PGBD4, PI4K2A, PIAS2, PIGS, PIGT, PIP4K2C, PIP4P2, PKD1L1, PLA2G4C, PLAAT3, PLB1, PLCD3, PLEKHA3, PLEKHG6, PLK3, PLP2, PLPP5, PPARA, PPARGC1B, PPP1R15A, PPP2R5A, PRCD, PRDX5, PREB, PRICKLE3, PRLR, PRNP, PRR5, PRRG4, PRSS8, PSMB10, PSMB8, PSMB9, PSMD8, PTGDS, PTK2B, PTPRN, PURA, PYGB, RAB12, RAB3GAP2, RAB3IL1, RAB7A, RABGGTA, RAD21L1, RAP1A, RASAL1, RDH13, RHBDF2, RHOF, RILPL1, RIPOR1, RMDN3, RNF11, RNF185, RNF187, RNH1, RPN1, RPP25, RPS6KA4, RRP1B, SAR1B, SBDS, SCAMP2, SCARF2, SCIN, SDHB, SEC16A, SEC24A, SELENOW, SERINC5, SERPINA3, SESN2, SETD7, SFXN4, SGK1, SGMS1, SH2D2A, SH3BGR, SH3KBP1, SIAH2, SLAIN2, SLC10A3, SLC16A11, SLC16A6, SLC16A7, SLC17A9, SLC22A4, SLC22A5, SLC23A2, SLC25A39, SLC25A4, SLC2A5, SLC31A1, SLC33A1, SLC35E1, SLC35F6, SLC40A1, SLC41A2, SLC45A2, SLC46A3, SLC6A13, SLC6A15, SLC7A2, SLC7A6, SLC7A6OS, SMARCA2, SNURF, SNX3, SOSTDC1, SOWAHA, SPARCL1, SPRYD3, SQOR, SRA1, SRPRA, SRXN1, SSPN, SSR4, ST6GALNAC2, STARD10, STING1, STOML1, STT3A, STX11, STX3, STX4, STX5, SURF4, SUSD6, SWI5, SYAP1, SYN1, SYNDIG1, SYPL2, SYVN1, SZT2, TACR2, TANGO2, TAP1, TAPT1, TAT, TBC1D10A, TBC1D20, TC2N, TCEA3, TEX2, TFE3, TFG, THAP5, TIMP1, TMCO1, TMED2, TMEM120B, TMEM125, TMEM139, TMEM151A, TMEM192, TMEM205, TMEM214, TMEM268, TMEM54, TMPPE, TMPRSS2, TMUB1, TMX2, TNC, TNFRSF1A, TOM1, TOR1AIP1, TPCN1, TPMT, TPP1, TPT1, TRAM1, TREM1, TRIB3, TRIM25, TRIM38, TRNP1, TSLIG3C, TSPAN1, TSPAN4, TTC3, TUBA4A, TXNDC11, TYK2, TYSND1, UAP1L1, UBTD1, ULBP1, ULBP2, UNC13A, UQCRQ, VDR, WBP2, WDR55, WDR72, WDR91, WNT11, YIF1A, YIPF2, ZBTB42, ZBTB7A, ZBTB7B, ZFP36, ZFYVE28, ZMAT3, ZNF274, ZNF365, ZNF526, ZNF575, ZNF703, ZNHIT1

Column: mmc7.xlsx-Tab_a-grey
Caption: are enriched in DEGs for MONs versus ORGs at one or more time points (**Table S6**)  Table S6. WGCNA Analysis in MON and ORG Samples at TD2, TD11, and TD31
Genes (2082): A1CF, AARS2, ABCA13, ABCA4, ABCB1, ABCB5, ABCC10, ABCC2, ABCC9, ABHD5, ABL1, ABRAXAS1, ABTB1, ABTB3, ACAD9, ACAT1, ACBD6, ACBD7, ACER2, ACOT13, ACOX3, ACP1, ACP6, ACSF2, ACSL3, ACSS2, ACTN2, ACTR1A, ACTR3B, ACTR3C, ACTR8, ACVRL1, ACY1, ADAM15, ADAM17, ADAM28, ADAM32, ADAMTS1, ADAMTS14, ADAMTSL3, ADCK5, ADCY7, ADGRV1, ADHFE1, ADI1, ADORA1, ADRA1B, AFAP1, AFAP1L1, AFG1L, AGAP3, AGAP9, AGMO, AGPAT1, AHCYL1, AHSA1, AK4, AK5, AKAP10, AKAP13, AKIRIN1, AKT3, ALDH1A1, ALDH1A3, ALDH1B1, ALDH3A2, ALDH9A1, ALG12, ALG3, ALKBH3, ALOX15, ALX1, AMDHD1, AMIGO3, AMOT, AMZ1, ANAPC10, ANK1, ANKRD18A, ANKRD20A1, ANKRD27, ANKRD28, ANKRD29, ANKRD55, ANKS1B, ANKUB1, ANO1, ANOS1, ANPEP, ANTXR1, AOX1, AP2A2, AP2B1, AP3M2, AP3S1, AP5S1, APBA1, APBB2, APLNR, APOA1, APOC1, APOO, APPBP2, AQP5, ARAP2, AREL1, ARFRP1, ARHGAP10, ARHGAP12, ARHGAP24, ARHGAP26, ARHGAP31, ARHGAP6, ARHGAP9, ARHGEF18, ARHGEF2, ARHGEF38, ARID3C, ARID5A, ARID5B, ARL10, ARL15, ARL16, ARMC9, ARMCX2, ARMH3, ARPC4, ARPC4-TTLL3, ARR3, ART3, ASIC1, ASMTL, ATAD3A, ATF4, ATF5, ATF7IP2, ATG3, ATG9B, ATOSB, ATP10A, ATP11A, ATP13A2, ATP2A3, ATP2B4, ATP2C2, ATP5F1D, ATP5MC1, ATP5MC3, ATP5ME, ATP5MG, ATP5MJ, ATP5PD, ATP5PF, ATP6V0C, ATP6V1E2, ATP7B, ATP8B1, ATP8B3, ATP8B4, ATP9B, ATRNL1, ATXN1L, ATXN2L, AURKAIP1, B2M, B3GALT1, B3GALT6, B3GLCT, B3GNT2, B3GNT4, B3GNT8, B4GALNT1, BANF1, BANK1, BATF2, BBC3, BBX, BCAN, BCAS2, BCAS4, BCL2L1, BCL7C, BCLAF1, BCS1L, BDKRB2, BEX1, BFSP1, BGN, BICC1, BIRC6, BLOC1S3, BLTP3A, BNC1, BOLA1, BOLA3, BRI3, BRMS1, BROX, BRWD3, BTAF1, BTBD7, BTF3L4, BTG3, BTN3A2, BUD31, C11orf96, C17orf58, C18orf21, C19orf18, C19orf47, C19orf53, C1QTNF1, C1orf105, C1orf174, C1orf21, C1orf216, C2orf66, C2orf69, C3, C5orf22, C6orf132, C7, C8orf48, CA13, CA5B, CABYR, CACNA1S, CALCB, CALCR, CALM1, CAMK2N2, CAMKMT, CAND2, CAPG, CAPN1, CAPRIN2, CARD9, CASP10, CASS4, CAT, CC2D1B, CCDC125, CCDC126, CCDC127, CCDC142, CCDC169, CCDC169-SOHLH2, CCDC198, CCDC43, CCDC51, CCDC73, CCDC74A, CCDC85A, CCDC85B, CCKBR, CCND2, CCNH, CCSER1, CCT6A, CCZ1, CCZ1B, CD1D, CD247, CD36, CD58, CD59, CD82, CDC42BPA, CDC42BPB, CDC42EP3, CDC42SE1, CDCA7L, CDH1, CDH19, CDH3, CDH9, CDIN1, CDK14, CDK15, CDK18, CDKAL1, CDKN2C, CDR2L, CDX2, CDYL, CEACAM1, CEBPG, CENPA, CENPP, CEP170, CEP170B, CEP76, CERS5, CES1, CFAP73, CFC1, CFC1B, CFL2, CFTR, CGB7, CGN, CHAD, CHCHD3, CHCHD5, CHCHD6, CHORDC1, CHRND, CHST15, CHST6, CHUK, CIAO2B, CIART, CIMAP1D, CIMIP2A, CISD2, CISD3, CISH, CKAP4, CLDN1, CLDN10, CLDN11, CLDN18, CLDN23, CLDN7, CLEC11A, CLEC18A, CLEC18B, CLEC18C, CLEC1A, CLMP, CLNK, CLOCK, CLPB, CLPP, CLTA, CLTRN, CMC4, CMKLR2, CMSS1, CMTM1, CNBD1, CNBD2, CNKSR3, CNOT10, CNTF, CNTN4, CNTRL, COA7, COG2, COL13A1, COL14A1, COL15A1, COL17A1, COL19A1, COL27A1, COL5A3, COLEC12, COMMD9, COMTD1, COPS7A, COPS8, CORO1B, CORT, COX17, COX5A, COX6A1, COX6B1, COX7A2, COXFA4, CP, CPA6, CPED1, CPNE7, CRABP2, CRACDL, CREB5, CREG1, CRHBP, CRISPLD2, CRLF1, CRPPA, CRYBA1, CRYBB2, CSAD, CSKMT, CSNK1A1L, CST1, CT45A6, CTDNEP1, CTNNA1, CTNNB1, CTR9, CTU2, CUL3, CXCL12, CXCL2, CXCL3, CXorf58, CYB561A3, CYB5A, CYB5R3, CYB5R5, CYCS, CYP20A1, CYP24A1, CYP27B1, CYP2S1, CYP3A5, CYP3A7, CYP4V2, CYP51A1, CYSLTR1, CYTH1, CYTH3, DBNDD1, DBNDD2, DBNL, DCAF17, DCAF6, DCP1A, DCTD, DCTN1, DCTN5, DDIT4, DDX18, DDX39A, DDX6, DECR2, DEMA1, DENND2B, DEPDC7, DERL3, DESI1, DEXI, DGKG, DGKI, DHRS2, DHX16, DIABLO, DIAPH2, DIO1, DIO3, DISP1, DLAT, DLK1, DLX1, DLX2, DMAC1, DNAAF10, DNAAF5, DNAH3, DNAJA1, DNAJB7, DNAJC13, DNAJC19, DNAJC2, DNAJC24, DNLZ, DNTTIP2, DOCK1, DOCK8, DOK1, DOK7, DOLK, DOP1B, DPAGT1, DPH2, DPM2, DPP4, DPP9, DPY19L4, DPY30, DRAP1, DRC9, DSC2, DTD2, DUS2, DUSP22, DUSP23, DUSP3, DUSP4, DYNC1H1, DYNLL1, DYNLRB1, DYRK2, DYSF, DZIP1, DZIP1L, EAF1, EBNA1BP2, ECE2, ECHS1, EDA, EDF1, EDN3, EEA1, EEF1G, EEF2, EEFSEC, EFCAB10, EFCAB13, EFHC1, EGFL7, EGFLAM, EGLN3, EGR1, EGR2, EIF1AD, EIF2A, EIF2AK2, EIF2B2, EIF2B3, EIF2B4, EIF2S1, EIF3I, EIF3K, EIF5, ELOA, ELOF1, EMC4, EMC6, EMCN, EML3, EMP2, EMP3, EN1, ENOPH1, ENPP6, ENTREP2, EPCAM, EPHA7, EPHX4, EPN1, EPPK1, EPS15, EPS8L1, EPSTI1, ERBIN, ERCC1, ERFE, ERG, ERG28, ERH, ERLIN1, ERN2, ESAM, ESRP1, ESRP2, ESYT3, ETS1, ETV3, ETV5, EVC2, EVI2B, EXD1, EXOC3L2, EXOSC4, EXOSC5, EXOSC6, EXPH5, F2R, F5, F8A1, FABP3, FABP5, FABP7, FAF1, FAF2, FAM111A, FAM131C, FAM161A, FAM169A, FAM174B, FAM174C, FAM184A, FAM20B, FAM216A, FAM222B, FAM234B, FAM43A, FAM53A, FAM86B1, FAM86B2, FAM89A, FARP2, FARSA, FARSB, FASTKD5, FAT2, FAU, FBLN1, FBXL12, FBXL4, FBXO10, FBXO25, FBXO48, FCF1, FER1L6, FGA, FGB, FGF12, FGF18, FGF19, FGF2, FGFBP2, FGFRL1, FGG, FIBP, FILIP1, FILIP1L, FKBP11, FLI1, FLRT2, FLT1, FMNL2, FMO2, FMO3, FMO4, FMO5, FNBP1, FNDC8, FOSB, FOXA1, FOXA2, FOXA3, FOXD3, FOXD4L4, FOXG1, FOXP1, FRA10AC1, FREM2, FRMPD4, FRRS1, FTCD, FTSJ1, FUT4, FXR2, FXYD5, FZD2, FZD5, FZD8, G0S2, G3BP2, G6PC3, GABRA2, GABRA5, GABRB1, GABRB3, GABRP, GABRR2, GAD2, GADD45GIP1, GAL, GALM, GALNT1, GALNT18, GALNT6, GALNT7, GALNT8, GALNTL6, GAMT, GAN, GAP43, GAR1, GARIN1A, GARIN2, GAS7, GATA4, GATA6, GATB, GBA2, GBE1, GBP2, GCAT, GCSAML, GDE1, GDNF, GFOD1, GFUS, GGH, GIT2, GJA3, GJA5, GJA9, GJD2, GLA, GLIS3, GLUL, GMCL1, GMPPB, GNA12, GNA13, GNB1, GNB1L, GNB2, GNE, GNL2, GNL3, GNPDA1, GOLGA7, GOLGA8J, GORAB, GORASP2, GOT1, GPAM, GPAT4, GPBP1L1, GPER1, GPHRA, GPHRB, GPN1, GPR183, GPR37, GPR39, GPR50, GPR63, GPRIN2, GPT2, GPX1, GRB14, GRIN2B, GRM5, GRPEL2, GRTP1, GSDME, GSN, GSS, GSTM5, GSX2, GTF2A1, GTF2A1L, GTF2E1, GTF2F2, GTF2H3, GTPBP3, GUF1, GULP1, GXYLT1, GYG1, H2AC11, H3C12, H4C11, H4C5, HAAO, HACD3, HADHA, HAND1, HAND2, HAPLN1, HAPLN4, HAS2, HBQ1, HCCS, HCLS1, HCRTR1, HDAC8, HEATR4, HEBP1, HEBP2, HECTD2, HECTD3, HELQ, HELZ, HEMK2, HEPH, HFE, HGF, HGSNAT, HHIPL1, HHLA1, HIBADH, HIC1, HIGD1A, HK2, HLA-C, HLCS, HMCN1, HMGN5, HNF1B, HNRNPF, HOMER2, HOMER3, HOXA9, HOXB6, HOXB7, HOXB8, HOXB9, HOXC6, HOXD8, HOXD9, HPRT1, HPS1, HPS3, HPS6, HRH1, HS1BP3, HS2ST1, HS3ST3A1, HS3ST4, HS6ST3, HSCB, HSD17B12, HSD17B6, HSD17B7, HSF1, HSP90AA1, HSP90AB1, HSPA1L, HSPA8, HSPB1, HSPB6, HSPH1, HUS1, HYAL2, HYOU1, IAH1, IBTK, ID1, IDI1, IER2, IER3IP1, IER5, IFFO2, IFIH1, IFIT1, IFT25, IFT80, IFT81, IFTAP, IGF1, IGF2, IGFBP2, IGSF1, IKZF2, IL12RB2, IL15, IL17D, IL17RE, IL18, IL1RAPL1, IL21R, IL6ST, IMMP2L, IMP4, IMPDH1, INO80E, INPP4B, INPP5A, INPP5B, INPP5F, INPPL1, INSC, INSIG1, INTS3, INVS, IP6K2, IPO11, IPO4, IPO8, IRF2BP2, IRF4, ISCA2, ISG15, ISG20, ISL2, ITGB2, ITPA, ITPR1, ITPR3, IVD, IZUMO4, JADE1, JCAD, JMJD8, JUND, KANK4, KANSL1L, KATNB1, KCNA4, KCNA6, KCNC3, KCNG1, KCNG2, KCNG3, KCNH1, KCNIP1, KCNJ16, KCNJ5, KCNJ6, KCNJ8, KCNK4, KCNMB1, KCNN4, KCNS3, KCNU1, KCTD14, KCTD5, KDM4D, KDM5A, KDM5B, KDM5D, KDM6A, KEAP1, KGD4, KHK, KIAA0930, KIAA1755, KIAA2013, KLF15, KLF7, KLHDC4, KLHL13, KLHL18, KLHL2, KLKB1, KRIT1, KRT10, KYAT1, KYNU, L3MBTL3, LAMA3, LAMB2, LAMC3, LAMTOR1, LAMTOR2, LAP3, LARGE1, LARS1, LCP1, LDB3, LECT2, LGALS2, LGALS9, LGI1, LGSN, LHCGR, LHFPL6, LHX1, LHX8, LIAS, LIPT1, LIX1L, LLGL2, LMAN2L, LMOD1, LOC102724197, LONRF1, LPAR3, LPIN3, LRCH1, LRCH3, LRIG1, LRP1, LRP12, LRP8, LRRC2, LRRC3, LRRC4C, LRRC66, LRRC75A, LRRN3, LRRN4, LRTOMT, LSG1, LSM11, LSM14A, LTV1, LUM, LY6E, LY96, LYNX1, LYPD1, LYPD6, LYRM1, LZTS1, MAB21L3, MACIR, MAD2L2, MAFF, MAGI1, MAGOH, MAP2K1, MAP3K9, MAP4K5, MAP6D1, MAPK1, MAPK6, MAPKAPK2, MBD2, MBNL1, MBOAT4, MBOAT7, MCCD1, MCHR1, MCOLN3, MDFIC, MDH2, MEAK7, MED11, MED18, MED27, MED31, MED6, MEDAG, MEF2B, MEGF8, MELTF, MEOX2, MERTK, MEST, METTL26, METTL2A, MFN2, MFSD2A, MGAT4C, MGAT5, MGRN1, MICB, MID1IP1, MIDEAS, MIEN1, MIER1, MIMS2, MINPP1, MIPOL1, MLH1, MLLT11, MLX, MMACHC, MMGT1, MMP1, MMP11, MMP19, MMP28, MMRN1, MNAT1, MOB1B, MOB4, MOCOS, MOCS3, MORC2, MOXD1, MPLKIP, MPV17L, MPZ, MRAP, MRAS, MRPL10, MRPL14, MRPL18, MRPL20, MRPL21, MRPL23, MRPL28, MRPL3, MRPL33, MRPL34, MRPL36, MRPL44, MRPL48, MRPL51, MRPL52, MRPL53, MRPL54, MRPL57, MRPL58, MRPS12, MRPS18B, MRPS18C, MRPS5, MRRF, MSMO1, MSMP, MSR1, MSS51, MSX1, MSX2, MT-ATP6, MT-CO1, MT-CO2, MT-CO3, MT-CYB, MT-ND2, MT-ND3, MT-ND4, MT-ND4L, MT-ND5, MT-ND6, MT1X, MTCH1, MTCH2, MTHFD2L, MTIF2, MTLN, MTMR2, MTMR6, MTMR9, MTNR1A, MTO1, MTRF1L, MUC1, MUC12, MUC4, MUC6, MVD, MVK, MYB, MYBBP1A, MYCBP, MYCBP2, MYH14, MYH15, MYLK3, MYO1F, MYO3A, MYO5C, MYPOP, MYSM1, NAA10, NADK, NAF1, NAGA, NALF1, NAMPT, NANP, NAV2, NBPF15, NBPF8, NCOR2, NCS1, NDUFA1, NDUFA12, NDUFA2, NDUFA3, NDUFA6, NDUFA7, NDUFA8, NDUFAF2, NDUFAF4, NDUFAF6, NDUFAF8, NDUFB1, NDUFB10, NDUFC1, NDUFC2, NDUFS5, NEB, NEBL, NEDD4, NEDD8, NEDD8-MDP1, NEFL, NEFM, NEK8, NENF, NETO1, NEUROD6, NFIB, NFKB1, NFKBIA, NFU1, NIPAL1, NIT2, NKAIN4, NKIRAS2, NKTR, NKX3-2, NLGN1, NLRC4, NMB, NMRAL1, NMRK2, NOA1, NOC2L, NOCT, NOG, NOL4, NOL6, NOP10, NOS3, NOTCH2, NOTCH3, NPC1L1, NPIPB3, NPM3, NPR3, NPRL3, NPTXR, NPW, NPY2R, NR2E3, NR4A3, NRBP1, NRBP2, NRDC, NRIP1, NSA2, NSF, NSMAF, NSUN4, NT5DC2, NT5M, NTF4, NTM, NTN1, NUDC, NUDT6, NUDT8, NUP37, NUP58, NUTM2F, NWD2, NXT1, NYAP2, OAF, OAS1, OAZ1, OC90, OCIAD2, ODAD2, ODR4, OLFML3, OPN1SW, OPN5, OR12D3, OR2L13, OR5V1, ORC3, ORMDL2, OSBPL10, OSBPL3, OSBPL5, OSCAR, OSGEP, OSR1, OTOF, OTOG, OTOGL, OXCT2, OXER1, OXGR1, PABIR2, PABPC1, PABPC4, PACC1, PAF1, PAG1, PAK6, PAM16, PANK3, PAPPA2, PAQR4, PARP14, PARP2, PAX2, PCBP1, PCDH11X, PCDH18, PCDH20, PCDH8, PCED1B, PCGF2, PCM1, PCOLCE2, PCYOX1, PCYT1B, PDCD1LG2, PDCD2, PDE1C, PDE4A, PDE6A, PDE8A, PDGFC, PDGFD, PDHA1, PDP1, PDZD11, PEA15, PEBP1, PEF1, PEPD, PER3, PES1, PFN2, PGBD3, PGF, PGK1, PGLYRP1, PGM2L1, PGRMC1, PGS1, PHETA2, PHF23, PHKA1, PHTF2, PIERCE1, PIGG, PIGR, PIGW, PIK3AP1, PIK3C2G, PIK3CA, PIK3CD, PIM3, PIPOX, PITPNA, PITPNM2, PITX1, PITX2, PIWIL4, PKDCC, PKHD1, PKIB, PLA2G10, PLAC8, PLAUR, PLCB1, PLD5, PLEC, PLEKHF1, PLEKHF2, PLLP, PLOD2, PLPBP, PLS3, PLSCR1, PLSCR3, PLXNA3, PLXNB2, PM20D1, PM20D2, PMEL, PMEPA1, PML, PMPCB, PNPLA2, PNPLA3, PNPLA7, PNPT1, PODNL1, POFUT3, POGLUT1, POGLUT3, POLR1D, POLR1F, POLR2F, POLR2G, POLR2J, POLR3A, POMGNT1, POMT2, POP4, POP5, POPDC3, POU5F1, POU5F1B, PPA1, PPA2, PPAN, PPAN-P2RY11, PPARD, PPDPF, PPID, PPIE, PPIL4, PPP1R16B, PPP1R42, PPP1R7, PPP1R8, PPP2R1B, PPP2R2A, PPP2R3C, PPP4R4, PPP6C, PRDM1, PRDM2, PRDM5, PRDX3, PRDX4, PRELID2, PRELID3B, PRICKLE4, PRKCE, PRKCH, PRMT2IP, PROM1, PROSER2, PROSER3, PROZ, PRPF3, PRPF38A, PRPS1, PRR13, PRR15, PRRX1, PRSS16, PRSS35, PRSS50, PRXL2C, PSEN1, PSKH1, PSMA5, PSMB3, PSMC4, PSMD9, PSME4, PSMG1, PSPH, PSTPIP1, PTDSS1, PTEN, PTGER2, PTGES2, PTGES3, PTGS2, PTHLH, PTK7, PTP4A1, PTPN1, PTPN11, PTPN2, PTPN9, PTPRB, PTTG1IP, PUSL1, PVALB, PWP1, PXDN, PXYLP1, PYCR2, QPCT, QSOX2, RAB13, RAB3B, RAB3D, RAB3GAP1, RAB5C, RAB5IF, RABGAP1, RAC1, RACK1, RAD23A, RAD50, RAG2, RALA, RANBP9, RAP1B, RAP2A, RAPGEF2, RARG, RARRES2, RASAL2, RASL10B, RASL11A, RASSF1, RBBP5, RBM27, RBM28, RBM42, RBP1, RBP5, RC3H2, RCCD1, RDH11, REEP3, RELA, REN, REX1BD, REXO4, RFESD, RGP1, RGS19, RGS3, RGS4, RHBDF1, RHBDL2, RHEB, RHOJ, RIDA, RIMS2, RITA1, RMND1, RMND5A, RNASEL, RND1, RND3, RNF111, RNF114, RNF121, RNF128, RNF25, RNF4, RNF41, RNFT1, RNLS, RNPEPL1, ROGDI, ROMO1, ROR1, RP1, RP2, RPH3AL, RPL12, RPL13, RPL13A, RPL14, RPL17, RPL18, RPL18A, RPL19, RPL24, RPL26, RPL26L1, RPL27, RPL28, RPL29, RPL30, RPL32, RPL35, RPL35A, RPL36, RPL37, RPL37A, RPL38, RPL4, RPL41, RPL6, RPL7A, RPL8, RPLP0, RPLP1, RPLP2, RPS10, RPS14, RPS15, RPS15A, RPS16, RPS17, RPS19, RPS19BP1, RPS2, RPS20, RPS24, RPS26, RPS27, RPS28, RPS3, RPS5, RPS6, RPS6KA2, RPS7, RPUSD2, RPUSD3, RREB1, RRP12, RRP9, RSL24D1, RSPH10B, RSPH10B2, RTL10, RTL8A, RTL8C, RTL9, RUBCNL, RUVBL2, RWDD1, RXFP1, RXYLT1, S100A4, S100A6, S100PBP, S1PR3, SACK1E, SAMD4B, SAMD5, SAMD9, SAT1, SATB2, SAV1, SBNO2, SCAMP4, SCGB3A2, SCN1A, SCN1B, SCN4A, SCRG1, SCRN1, SCYL3, SDHAF3, SDHC, SDK1, SEC24B, SEC61B, SEMA3E, SEMA3G, SERINC2, SERPINA1, SERPINB8, SERPING1, SERTAD4, SESN3, SF3B5, SFXN1, SFXN5, SGCZ, SGK3, SGPL1, SGTA, SH2D3C, SH2D5, SH3BGRL, SH3BGRL2, SH3BP5L, SH3PXD2A, SHH, SHISA2, SHMT2, SHROOM1, SIGLEC11, SIK2, SIM2, SIPA1, SIX3, SLC10A4, SLC15A3, SLC19A2, SLC1A7, SLC20A1, SLC25A1, SLC25A13, SLC25A19, SLC25A25, SLC25A26, SLC25A51, SLC27A4, SLC2A8, SLC2A9, SLC30A1, SLC30A6, SLC30A7, SLC31A2, SLC34A2, SLC35A5, SLC35B2, SLC35C1, SLC35F3, SLC35F4, SLC36A1, SLC37A3, SLC38A7, SLC39A3, SLC39A4, SLC39A8, SLC43A1, SLC45A4, SLC49A3, SLC49A4, SLC4A2, SLC52A2, SLC5A4, SLC61A1, SLC66A1, SLC67A2, SLC6A4, SLC6A9, SLC7A14, SLC7A7, SLC9B1, SLC9C1, SLCO4A1, SLFN11, SLIRP, SLIT2, SLIT3, SLITRK4, SLK, SLX1A, SLX1B, SMAD3, SMARCD2, SMC1B, SMCR8, SMIM12, SMIM20, SMIM8, SMN1, SMN2, SMOX, SMPDL3A, SMPDL3B, SMURF1, SMYD2, SMYD5, SNAI1, SNAPC5, SNRNP27, SNRPB2, SNRPC, SNRPD2, SNRPG, SNU13, SNX17, SNX27, SOAT1, SOCS1, SOCS4, SOHLH2, SORBS1, SORL1, SOX10, SOX15, SP100, SP6, SPA17, SPAG7, SPATA9, SPG21, SPG7, SPMIP5, SPOCK1, SPP2, SPR, SPRED3, SPRY4, SPRYD4, SPTSSA, SRD5A1, SRGAP1, SRP68, SRR, SSC4D, SSNA1, ST13, ST14, ST3GAL3, ST7L, ST8SIA6, STAB1, STAC2, STAR, STARD3NL, STARD4, STAT1, STEAP2, STIM2, STK3, STOML2, STON1, STON1-GTF2A1L, STRADB, STRIP2, STS, STX2, SUGCT, SULF1, SULF2, SULT1A4, SULT6B1, SUN2, SUPT3H, SUPT6H, SUPV3L1, SURF2, SUSD1, SUSD3, SVEP1, SVIL, SWT1, SYCP3, SYK, SYNGR2, SYT15, SYTL4, TAC1, TACO1, TAF10, TAF12, TAF9B, TAMM41, TANC2, TAP2, TASOR2, TATDN1, TBC1D22A, TBC1D22B, TBCA, TBCB, TBCCD1, TBL3, TBP, TBX1, TBX15, TBX18, TBX3, TBX4, TCAF1, TCEA1, TCEAL5, TCF20, TCF21, TDP2, TECR, TENM2, TESC, TESMIN, TET3, TEX261, TFRC, TG, TGFA, TGFBI, TGFBR3, THADA, THAP10, THBS3, THEM4, THEM6, THOC3, THRB, THYN1, TIFA, TIMM21, TIMM44, TIMM8A, TIMM8B, TINAGL1, TLR6, TLX2, TM7SF3, TMA7, TMED6, TMEM106C, TMEM119, TMEM126B, TMEM132A, TMEM158, TMEM178A, TMEM183A, TMEM184B, TMEM200B, TMEM203, TMEM245, TMEM253, TMEM255B, TMEM256, TMEM258, TMEM33, TMEM45A, TMEM47, TMEM51, TMEM52, TMEM60, TMEM65, TMEM68, TMEM71, TMEM9, TMPRSS11D, TMPRSS11F, TMPRSS7, TMSB4X, TMT1A, TMTC1, TNFAIP6, TNFAIP8, TNFRSF19, TNFSF12, TNFSF13, TNN, TNNI1, TNNT1, TOMM20, TOMM5, TOMM6, TOMM70, TOP6BL, TOR3A, TOR4A, TP53INP1, TPP2, TRABD, TRAF1, TRAF3IP3, TRAP1, TRAPPC1, TRAPPC2L, TRAPPC4, TRAPPC5, TRDN, TRIM14, TRIM27, TRIM35, TRIM39, TRIM39-RPP21, TRIM44, TRIM55, TRIM62, TRIM65, TRIM9, TRIP12, TRMO, TRMT1, TRMT11, TRMT61A, TRPC3, TRPM7, TRPM8, TRPV4, TSC22D2, TSEN15, TSEN2, TSN, TSPAN12, TSPAN15, TSPAN16, TSPAN17, TSPO, TTC39B, TTC5, TTC7B, TTC9C, TTLL5, TTPAL, TTYH3, TUBD1, TUBE1, TULP3, TUSC1, TUSC3, TWIST1, TXLNG, TXN, TXNDC12, TXNDC16, TXNL4B, TXNRD2, TYRO3, UBA52, UBA7, UBAC2, UBAP2L, UBASH3B, UBC, UBE2D2, UBE2D3, UBE2M, UBE2Q1, UBE3A, UBE3D, UBE4A, UBL5, UBN1, UBQLN1, UBXN8, UCHL3, UFC1, UFD1, UGT2B11, UGT8, ULBP3, UNC13C, UPF2, UPK2, UQCC2, UQCR10, UQCR11, UROD, USP12, USP13, USP31, UTP15, UTP18, UTP25, UTS2, UTS2B, UXT, VAMP5, VAMP8, VCF1, VCPKMT, VDAC2, VEGFD, VEZT, VGF, VIPR1, VMA12, VN1R2, VOPP1, VPS13A, VPS25, VPS35, VTI1A, VTI1B, VTN, VWA1, VWF, WASHC2A, WASHC2C, WDR12, WDR35, WDR45B, WDR53, WDR74, WDR86, WIF1, WIPF1, WNK4, WNT2B, WNT5A, WNT9A, WRN, WSB2, WSCD2, XAF1, XKR8, XPC, XPNPEP3, XPO4, YDJC, YES1, YIF1B, YPEL2, YRDC, YWHAG, ZAP70, ZBTB18, ZBTB21, ZBTB40, ZC3H15, ZC3HAV1, ZCCHC17, ZCCHC4, ZCRB1, ZDHHC9, ZFHX2, ZFP28, ZFP36L2, ZFPM2, ZFX, ZFYVE1, ZFYVE26, ZKSCAN5, ZMAT2, ZNF134, ZNF143, ZNF2, ZNF239, ZNF267, ZNF275, ZNF28, ZNF331, ZNF343, ZNF347, ZNF354B, ZNF385B, ZNF394, ZNF41, ZNF449, ZNF468, ZNF488, ZNF525, ZNF552, ZNF558, ZNF577, ZNF596, ZNF600, ZNF613, ZNF614, ZNF619, ZNF621, ZNF655, ZNF699, ZNF707, ZNF736, ZNF761, ZNF79, ZNF883, ZNRF2, ZP3, ZPLD1, ZSCAN10, ZSCAN2, ZSCAN32
